Paper: PMC13752138
Gene lists read by software from the paper's tables and supplementary files (Rummagene). Names were converted to human gene symbols, whatever the organism studied; row order is not kept.

Column: Supplementaryfile1.xlsx-Sheet1-Gene
Genes (5): CA7 F2 GRM2 NOS2 PTGES

Column: Supplementaryfile2.xlsx-Supplementary_1-Air_pollutants_gene
Genes (103): ABCD2 ABCG2 ACHE AHR AR CA12 CA13 CA14 CA2 CA3 CA4 CA5A CA5B CA6 CA7 CA9 CASP9 CDC25B CDC7 CDK1 CDK5 CHRNA4 CHRNA7 CHRNB2 CNR2 CTBP2 CTSG CYP1A2 CYP21A2 CYP2A6 DAO DNMT1 DPP4 DPP7 DPP8 DPP9 DRD1 DRD5 DUS3L ESR1 ESR2 F10 F2 FAAH FDPS FOLH1 GALR3 GPR35 GRIA2 GRM2 GRM4 GSK3A GSK3B HCAR2 HDAC4 HDAC6 HNF4A HPRT1 HRH2 HRH3 HRH4 HTR2A IDO1 KCNN4 KIF11 MAOA MAP2 MCL1 MGLL MIF MMP9 MPI NLRP1 NOS1 NOS2 NOS3 NR2E3 PARP1 PIM1 PLAU PLIN1 PLIN5 PNMT PPARA PRSS1 PTGES PTPRC RAC1 RELA RGS4 RGS8 RIPK2 RORA S1PR2 S1PR4 S1PR5 SLC5A7 STS TAAR1 TADA2A TADA2B TERT TLR9
